Gene lists read by software from the paper's tables and supplementary files (Rummagene). Names were converted to human gene symbols, whatever the organism studied; row order is not kept.

Genes (1659): FOS, HLA-F, SSRP1, IER5L, ETV4, DEPDC7, GLI1, CTSA, SLFN5, CAD, CCDC86, CCL22, DYRK3, ATP8B3, MS4A4E, PPP2R5B, PLTP, PDIA5, SIN3B, GHRL, TEX9, SHFL, PDE1B, FLOT1, LHFPL2, CXCL16, FLVCR2, MFHAS1, TSPOAP1, ASIC1, TRAF3IP3, SGSH, RXFP1, ALDH5A1, TRIP13, CMTM1, HILPDA, BPI, RIPK3, BOLA3, CLDN7, QPRT, SMPD1, CSRNP1, PROS1, SLC25A1, ITGA4, CEBPB, WWC2, ABTB3, RGPD2, SERPINE1, GDI1, APOA2, IFT70A, MCM2, TENM1, PTMS, MLLT11, ZFPM1, SAT1, DERL3, HIVEP3, NRARP, PSAT1, RET, MYLIP, TENT5C, REXO2, ZNRF1, ARRB2, RAB31, ZHX3, NFATC1, CADM1, ITGAX, NPL, SIGLEC12, EIF4EBP1, LTB4R, PLIN2, CTH, HSPA1L, SLAMF7, PUS7, CD101, SLC12A4, RIT1, KRT80, HBEGF, CAMKK1, GUCY1A2, DUSP5, TMEM231, TMEM273, CDC7, SOX13, CEACAM1, PHC1, SLC9A3, NPM1, TCTN2, HNMT, DSG2, ITGA1, B3GNT7, APOE, N4BP2L1, SIGLEC9, MR1, LRRIQ3, ASS1, KCNQ5, PCCB, AVPI1, TFAP2A, MMP25, TMEM71, BMP2, PYROXD2, PLCB4, MAP3K20, MPZL1, CSF3R, FPR2, ATOSB, PLXNC1, KCNN2, SLCO4A1, NT5DC3, LRRC34, OSBPL5, CD300A, TMEM63A, ERCC2, ANXA3, MYC, SCML4, STOX2, PSD, MPEG1, ELF3, STARD10, CTNNA1, EBF3, BAG3, EVA1B, NR2F2, TLN2, PLCG1, GPR141, PRKCB, HPD, ADAM28, MYOM1, SOD1, AK4, TLCD2, PLCL2, PVALB, RPP40, GAB1, SLC1A3, CKLF, KLLN, ACP3, SLC9B2, P2RY2, PPFIBP2, EBNA1BP2, CNR2, CHAC1, DHRS4L2, GREP1, NCF2, TULP3, CD14, CHPT1, LDHA, PRAM1, ABCA7, SLC16A14, RTN4RL1, IL4R, NREP, TMIE, SLC1A4, MEGF9, TMEM161A, FASN, CEACAM21, VSIG10L, TSEN34, GALNT14, POLD2, SH3BP1, RNF144B, SLAMF8, RBM47, PIEZO1, CD24, PTP4A3, PPM1M, ARAP2, TRPM4, SLCO3A1, NPC2, OXCT2, FCMR, ABHD6, TSPAN32, P3H3, EPX, NOPCHAP1, RHBDD2, AMER1, SRCIN1, AFF2, SOCS3, LCP2, HRH4, MARCKSL1, SPNS3, ABI3, IL12RB1, SUCNR1, NFKBID, ALDH1L2, GPR183, GPRIN3, CEACAM4, LAX1, GUCY2F, USP27X, RGS12, SLC29A2, CTSO, SASH3, DNAH11, ITM2B, DDIT4L, FCAR, GSN, BBS5, BIN1, ACSM1, NTHL1, TLR1, QPCT, MNMIP1, IFI6, LIPM, CMSS1, CFAP58, EGR1, NUBPL, CLIP4, PLA2G7, IL24, PHOSPHO1, MCCC2, CFAP263, CARD14, TRPV6, BCL3, RHOH, MTSS2, RBM38, VWA5A, CACNA2D4, RNF213, ZCCHC24, GPNMB, RNASEK, OAF, PM20D2, TIMP2, MCM6, MERTK, CYP27A1, BACH1, ADAMTS10, TONSL, PXN, F13A1, DKK2, PPM1K, THEM4, DOK2, SIPA1L2, ADGRE3, IQSEC2, ATP10A, DTNA, TLDC2, PADI4, CPNE7, SDC4, TRIM46, CHEK1, NPTX1, ACP5, SLC28A3, MIPEP, RIOX2, P2RX7, IQSEC1, CHST15, MMAB, PDE2A, G0S2, PTPRJ, ETHE1, TUBE1, SERPIND1, SEMA4B, LHX2, GLRX, PIK3CG, VASH1, EEF1AKMT1, CCDC69, CBX7, SRM, ZDHHC11B, EGR3, RASAL1, MYRIP, IL10, FFAR3, BTBD19, ST14, SDCBP, LRRK2, DZIP1L, ADM, AMDHD2, ZFHX2, ISOC2, IFT38, CYP1B1, CAMK1G, ADCY6, MAML2, DOCK10, UPK3A, DAAM2, NLRP12, LTBP3, ANKRD18A, CNKSR3, IFT81, ITGAV, PPDPF, SELENOI, ATOH8, RNF207, NBL1, PDGFC, INHBA, MAP1A, SH3RF3, NME8, IL1R1, PITPNM3, AZU1, CREG1, ZBTB38, PLPP1, CES3, ITPRIPL2, VSIR, ACRV1, F3, ARL15, ALDH18A1, MCTP2, SNX20, IQSEC3, ZNF467, ASRGL1, TMEM120A, RIN1, SHANK3, RUVBL1, BEX1, LYZ, GXYLT2, CLEC17A, NCALD, CDKN1A, PYCR3, DPEP2, MYBPH, JPH1, BTG2, NAB2, STK39, LGALS1, IDS, RTN2, TNIK, MSRB1, ARMH1, STEAP4, ARHGAP44, MSH2, XAF1, EFCAB7, SYNE1, WNT10B, INTS13, SLC27A2, PRTN3, RIMBP3, FKBP5, PRMT1, CA11, GINS2, P2RY13, NT5DC2, KIT, ALG14, ARSG, FKBP4, JAG2, DSE, IRS1, METTL26, KIF1B, PAICS, FGR, RRAD, ICAM5, ACKR2, PRMT5, IER3, CPEB2, IRF8, ATAD3A, FRMD4B, LRG1, FPR1, SHTN1, PHACTR2, SV2B, CTSZ, LYRM7, PROB1, STXBP1, ST6GAL1, PKN1, SHMT2, RAB20, PHB1, TCF7L1, CEMIP2, CX3CR1, PRSS57, PYCR1, PIK3R5, ZNF367, ITGA6, GSTM2, SEMA4A, LZTFL1, MT1G, MYO7A, DACT3, SYNE2, LDLRAP1, SH3RF1, FEZ1, OTUB2, CDK6, TFEB, ST18, LGR4, CPD, CGREF1, H4C4, NLRC4, CYSTM1, TMC6, BCAT2, SULF2, ILDR2, KIAA0513, NCOR2, TRIM16, MS4A4A, HSD3B7, DDN, PGLYRP1, LENG9, ID2, BEAN1, CCR7, PARP14, EXD3, DSCC1, SEMA6B, TTYH3, KMO, SP140, CHST10, AFMID, ANXA1, ZSCAN23, GPR153, TMEM158, HCK, INKA1, SLC31A2, LTBP2, LILRA5, IRAK1BP1, SNN, SIGLEC15, SKIL, DGKK, TOGARAM2, LRRC45, IFT57, NCF1, PPARD, TINAGL1, CYP4F3, XRCC2, CD320, SLC2A5, MRPL3, CTIF, IFNGR1, NUDT8, CLMB, BAZ2B, TNFSF14, EPHB4, RFTN1, RMI2, ALOX5AP, EGR2, C3, NLE1, SLC16A1, SDK2, MTHFS, SRPX, SMYD2, ABCC4, EFNB2, CYBB, ICAM1, TTLL12, THEMIS2, DDR1, ATP6V0A1, BCL2A1, ICAM3, PBX1, PDIA6, CR2, SLC2A4RG, PDCD1, ZC4H2, KCNMB1, HPCAL1, PEG3, TPD52, SIRPD, MYO9B, SORD, RCN3, HTR7, GIPR, SCUBE1, HP, ARHGAP31, SAMD13, BEST1, PARM1, C11orf21, SUN1, IGLL1, AKAP12, GNG2, HELZ2, KLHDC8B, PAK1, ADD3, FLT3, TNFAIP2, UNC5A, CXCL8, NUDT14, PTGFRN, SEMA4C, AHCY, PKD2L1, PTGES, ELANE, DUSP6, SCN4B, DLX1, AMOTL1, PLXNA3, BDH2, USP2, GNS, FAM216A, LOXHD1, NEFH, CPXM1, MVP, SNX18, SPINT1, SDSL, TRPS1, ZNF391, CD300LB, UPP1, CAPN2, IKZF3, HK3, MSRB3, CYP26A1, SRRM3, SLC12A6, CACNA1D, SLA, ASXL3, BCAT1, LSP1, TREM1, ATP7A, NINJ1, SLC7A2, IL18R1, FHOD1, PSEN2, MAN1A1, H6PD, BNC2, NOG, TARBP1, MORN2, SLC39A14, CTSH, NUDT12, NFE2, GAS2L3, ASB2, ARHGEF17, HTRA4, PALM2AKAP2, STK33, DYSF, C1R, ERGIC1, PNOC, RASGRP4, ABCB1, CD36, RUBCN, KLHL22, RGS18, SECTM1, PODXL2, RUVBL2, TTC23, SQSTM1, SDHAF3, NLRP3, ACSM3, FUT7, SLC2A8, NOXA1, LARP1B, COCH, PLK3, RBP5, ORM1, PEAK3, CEP295NL, CENPH, MGAM, PDCD5, CALHM1, STXBP5, TTLL4, SPTBN1, CHCHD10, CCR5, HES1, SHQ1, MARCKS, MIS18A, DPYSL3, LPO, BAIAP2, CKB, SNX33, SEL1L3, SIGLEC16, SLC38A5, S100A8, CEACAM3, PHLDB1, C1orf56, PHGDH, DUSP3, SPP1, NMNAT3, ADCY4, LGALS3BP, CDC6, KIFC3, VASP, CTSD, OVCH1, TMEM97, LAPTM4B, NEDD9, CNOT12, GRN, IRX3, PBX3, PLEKHA7, WDR35, IFI30, ANO7, ZFP36L1, CLSTN3, PRDX4, ARK2C, DNPH1, LAMB3, RGS16, CCR3, IFRD2, PPARG, GAPT, PXDC1, GSTO1, DEPTOR, LARS1, RHBDL2, CAMTA2, AKR1C3, NEIL2, FRMD6, GPD1L, INPP5A, WT1, PCGF2, ADGRA3, ABHD8, SLC6A8, PLD6, SLC41A1, SUSD6, CNTNAP3, TMOD2, SLCO4C1, CHRNA6, CIITA, DYNC2LI1, ZBTB16, TERT, ARHGAP12, IPO5, PDLIM1, CLBA1, HOXA2, ATXN1, ADK, NCAM2, SIRPB1, PLD2, L2HGDH, PMAIP1, CCR1, APOL1, IKBIP, SLC44A1, PRLR, IFIT3, GPR162, KIF17, ADAM23, DPCD, S1PR3, NAT14, STPG1, LILRB3, CA8, ANKRD26, SLC26A11, PEBP1, MSLN, TRAPPC14, MCM5, ITGA9, MCM4, SPINDOC, VOPP1, ZNF697, OSTM1, FAHD2B, ANKRD29, CABLES1, C4orf36, TNS1, EIF1B, GAL, DNAH17, ADAMTSL4, LTB4R2, BZW2, TRABD2A, SLC39A10, EPN2, ATP6V0D1, PSPH, NLRP1, SORT1, UNC119, MAST3, MFAP4, SERTAD1, PPA1, USP13, IGSF6, CHST12, RNASE2, TG, C5AR1, ZNF502, STK40, PPP1R18, TSEN2, KCNC4, MPO, SOX12, ANXA2, INAFM2, KCNH4, LRP11, CORO2A, C5orf58, CKLF-CMTM1, ZBTB46, RHBDL3, FMNL3, SRD5A3, SLC15A3, EPDR1, SIRPA, FOLR3, SDS, SIGLEC5, HIPK2, VGF, TAF4B, AQP9, DEFB1, CCDC146, MROH6, IMPDH2, PADI2, S1PR4, ABAT, RASGRF1, SLC16A3, ASNS, RASGRP3, THOP1, RORA, PLXND1, PTPRF, GATA2, DTX4, C19orf38, PRKCE, GLIS3, CCL2, DNAJC22, DOCK5, SEMA7A, ZNF469, TOM1, SMPDL3A, SDC3, CYTIP, FAM89B, ADAP2, CXCR5, ITGB2, APBB1, ZNF30, CSF1R, ABCC6, LAMP3, PPP1R3B, CD58, CHST7, ITGB7, IFT56, DNAJB2, LIMS3, FAM110B, RPL39L, CSF1, MCM10, ARID5B, PRICKLE1, RUNX3, TEX15, SLC5A3, WASF1, UAP1L1, POR, DOCK4, TNS3, FAM20C, GPR85, ARHGEF3, EPB41L1, TRAP1, RIDA, S100A9, CHRNA2, CCDC149, ADAMDEC1, APOBR, TRIM73, TNFRSF10C, FCHO2, OLIG1, LILRB4, CALHM2, COQ8A, DNAAF5, TMEM184B, SERINC5, B4GALT2, IHH, RETREG1, SAMHD1, ANGPTL4, ARG1, NATD1, STT3A, TBC1D4, AGO1, ADGRG3, BCKDHB, LRFN4, SERPINB2, TSPAN14, NUCB2, CPEB4, HSD11B2, THBS4, PPFIA4, CCL3L3, SPATA13, CTXND1, FMN1, PGD, TIFAB, PWWP2B, A4GALT, TYMP, NPDC1, ITGAM, CARMIL1, NFIA, RNF122, CST7, PDLIM5, ZBTB47, TTC9, LILRA1, SLC9A1, MATK, LRRC8C, PPFIBP1, FZD9, FFAR2, LRRC25, TLE1, RAB11FIP4, MAP3K21, PHETA1, TRIM6, SHANK1, PARP1, RPGRIP1L, BMP8B, IGSF8, BIRC7, LAMP5, CCL4L1, PIM1, PRSS50, RGS2, LRRC74A, KCNC3, COL1A1, NME1, WDR17, ARAP1, SIGLEC6, PLD4, GCSH, TBC1D24, RETN, ABHD2, LYN, BEND6, C9orf72, MT2A, HLX, PLAC8, COLQ, OLFM4, CCDC34, LILRB2, ALS2, EHD1, GPR135, KLHL23, IRAK2, SYCP3, HERC5, COQ3, CYTH1, CDH23, IKZF2, DEF8, HOXA1, SLC22A16, ACSL1, CD53, TPPP3, CDCA7L, LDHB, SLC43A2, PHACTR3, S1PR2, SFXN2, CFAP73, MRNIP, TTC7A, PNPLA3, MZB1, ZBTB42, TBL2, HADH, CNR1, ANKLE1, SPEF2, ADGRA2, FUCA1, PRRG4, MAGEF1, SGMS2, SELL, SPATC1, KDM7A, ZDHHC9, UNG, F5, CCL24, POLR3B, CCND2, KCNE3, DAGLA, DHRS9, CD63, CD38, ANGPTL6, FAM117B, HLA-A, AKR1B1, INSR, FAS, SLC41A2, HDAC9, EBPL, KIF3C, B4GALT1, CCDC186, GAS7, PLCB2, MUC19, SLC25A27, SCG2, MPP3, FCGRT, METAP1D, ASAH1, DPYD, NRG4, FHDC1, NUDT7, PLCH1, ATP1A3, QDPR, BCL2, PRKCH, SLC44A3, CLIP2, MCM3, HSPA4L, TNFRSF8, CERKL, ARHGEF12, TNFRSF21, KIF1C, LRRN3, IMMP2L, EEIG1, PLIN5, ACY3, GRM8, C1RL, CSTB, TMEM17, PPAT, GNAI1, FOXC1, CLN8, PFKFB2, EPM2A, SYT2, TP53I11, S100A11, SERPINB10, TM6SF1, MAP7, KIF13A, SPON2, NMB, FBXL5, GJA3, SPACA6, LIPA, CHML, IFT122, ST6GALNAC6, IL1A, NCOA3, COL17A1, CD86, SNAI3, LRPPRC, CCDC88C, IFITM10, KLF3, NPM3, TIMP1, GPR63, DNAJC12, FKBP7, TSPAN18, SIGLEC7, FYTTD1, THBS1, CBFA2T3, NRP1, SLC25A15, RGS1, SLC6A12, SLC2A1, HIVEP2, LRP3, PLEKHA1, LTA4H, KLHL5, CDC45, HMOX1, CCNE1, KLHL13, B3GALT4, MTMR4, PLEKHO1, SLCO5A1, CARD10, P2RY11, OPLAH, ITPKB, ZNF827, GPR68, ABHD17C, S100A12, GPR34, MT1E, SIGLEC14, FOXO1, IER5, PLXDC2, LMTK3, TRAF4, PRDM1, HPDL, GRIN1, CMBL, GABARAPL1, FANCE, ARHGAP24, MS4A3, RBFA, DHRS11, TAMALIN, TGFBI, MMP14, CFAP97, SPHK1, ERMN, PPP1R16B, NECTIN2, TLR8, OXCT1, EMID1, CLEC7A, SAP30, EPB41L2, PLPPR3, LACC1, PLAAT4, EPAS1, SERPINB9, BCL11A, MILR1, MTUS2, CHI3L2, VAV2, GLB1L2, LTF, HES6, ACOT7, NDUFAF2, GPR82, SMG6, LGALS9C, DST, IARS1, KCTD12, FAM161A, SIGMAR1, NLRC3, ENO2, RGMA, BST1, CFAP92, CRYZ, TBX21, ARHGAP23, SLC2A3, ANKRD35, MYD88, ARHGAP26, ABCA13, SNAPC2, NADK2, CSF2RB, NUAK2, HDGFL3, SERPINB1, INPP4B, ANKRD6, ITM2C, WSB2, COL24A1, LANCL3, ADAM15, MYB, RBP7, ENKD1, HLTF, GDF15, RHEX, KAT2A, ALOX5, DAPK1, TCN2, MCEMP1, INPP1, CDCA7, CCL20, DTD2, CCL3, RAB6B, BAHCC1, MAFB, WDR18, IL33R, MYH15, CCNA1, MACROD1, CPS1, OLFML1, COLEC12, CAVIN1, DNMT3A, CD9, PILRA, NOLC1, LAMA5, ARL4C, ANKRD27, SPATC1L, CALR, TEDC2, CD1D, CTSL, MOB3C, CPA3, EXOSC5, MS4A7, TSPAN2, AEBP1, ARSA, LRP8, P2RY14, GRTP1, SLC44A2, CAPN3, LOXL3, SLC43A1, TRIP6, IQCK, DENND2D, LITAF, ADORA2B, RNASE3, ANTXR2, DUT, ZMYND15, FCRL1, SACS, TFE3, SIGLEC10, CR1, POLR1E, GPR37L1, SLC4A3, TDRD6, SLC17A9, FZD2, CLSTN2, ALDH1A2, THBD, DYNLT4, APOBEC3B, ARHGAP18, ARPIN, TMTC1, FCGR3B, CTSG, MLXIPL, IRF1, RAB8B, ALS2CL, TMEM92, DUSP1, OAS3, TMEM144, DHX58, GCAT, IRAG1, ORM2, DCSTAMP, GBP4, ANGEL1, CDC42SE1, SLC8B1, JAML, MAP3K11, CLEC4A, CSGALNACT1, SHOX2, SMIM30, GK, CDCP1, PARVB, SNX21, MGAT3, SMAD7, FBN1, ARHGEF10L, SEC14L1, STK38L, CCL4, ZDHHC11, IRF5, NAV3, SGK1, HIC1, NME4, MTHFD1, TYRO3, TRIB1, MAFF, STAR, ITPK1, VPS8, CD276, HDC, SMOX, CCDC197, BAIAP2L1, MELTF, IGF2R, GTF2IRD2, MLC1, INTU, PRSS51, GRIP2, LGALS3, PRRT4, TBX2, LRP1, SRGAP1, TET1, MS4A6A, DBN1, LILRA6, CLPB, NKAIN4, CDT1, FUZ, PSAP, FNIP2, MYO1B, BATF2, HLA-DRA, MPP1, KHDRBS3, BMPR2, GPT2, TMEM67, TMEM132A, FBF1, OLR1, SH3BP2, H1-0, FCER1G, GGCT, SRPRB, WWC3, LPAR1, ABCB10, ITGB8, TGM2, PEMT, KLF10, GALNT12, TAPBPL, SLAIN1, IL1B, IL31RA, NRP2, DGKE, CITED4, SLC37A2, GPR146, ARHGAP9, PGPEP1, RAPGEF2, CHRNB2, CCL7, STAT4, KCNA3, ADGRE1, FAM131A, PTPRS, CASS4, CHI3L1, SMAD6, WDFY3, ADISSP, DGKQ, HNRNPLL, C15orf61, C22orf15, ENG, TNNT3, TUFT1, LRP5, BANK1, KLHL25, NDRG2, FBXW9, ANKRD22, WDR90, PDK4, INKA2, ITM2A, KCNN4, SEMA3G, RANBP17, TBXAS1, VWF, PPP1R13B, SPSB1, PHLDA1, NBEAL2, RENBP, NAGK, MMP8, VSIG4, IL2RA, FAM181A, ZC3H12D, CPQ, SYNGR1, RASAL3, ASPH, LIMS1, HSPD1, TNNI2, MCAM, ODC1, PRKAR1B, CD40, TNFRSF9, FARSA, PLK2, GPR35, LIF, TFRC, GBE1, VAT1L, C16orf54, CCDC88B, COL4A2, MBNL2, PDCD2L, SLC11A1, ICAM2, ARAP3, IFNAR2, TMEM52B, PFAS, TLE3, PALLD, CCDC9B, TREML4, PLEKHO2, FBL, MECOM, PTGS1, HGF, FAM20A, PMP22, AFF3, SIGLEC11, FGD4, SLC35F1, PLEKHF1, LANCL1, ARHGEF16, ADGRE2, ECE1, CRISPLD2, LRP10, BACH2, GFOD1, DOK7, FGFRL1, DHRS3, RAC3, PARP12, HK1, UPB1, VEGFB, RNASEH2A, SLC7A5, BDH1, PPP1R26, CFP, UBTD1, PIK3R6, MEGF6, TNFSF9, C1QBP, PRR33, APLP2, LRRC14B, NT5M, DAPK2, CASTOR2, ANKRD13B, ATP6V1C2, OR52K2, PPP1R14C, DTX1, WDR31, B4GALNT3, DRC10, FCGR2C, HAGHL, ITPR2, TYROBP, BRI3, GNA15, SNTB2, MX2, PRG2, GNPNAT1, HIP1R, MGST1, XYLB, PCK2, CHAC2, CD300C, NMUR1, CCDC169, FTH1, PRKAR2B, KCNJ11, GPR137B, GALM, ADD2, CFLAR, SLC8A1, PAPSS2, PHC2, GIPC1, EML4, CCRL2, IRX5, TCOF1, FBP1, GAA, FCRL6, GCSAM, MAP4K1, CEACAM8, GRINA, GPN3, TRIM36, PLD3, SHOC1, FGFR1, KCNH2, MEF2D, CDK20, LRRC32, SIPA1, E2F1, XPOT, NINJ2, TFDP2, LPAR4
Column: Table1.xlsx-HL60-ATRA-Symbol
Caption: Click here for additional data file

Paper: PMC9932920 (part 2 of 2)
